Paper: PMC2682680
Source: Rummagene, which extracts columns of genes from supplementary tables. Genes are given as human symbols even where the study used another organism, and not in the table's order.

Column: zdb1411.nxml--Nearest_gene_variant
Caption: was calculated with Quanto (version 1.2.3) (16) using parameters described in the legend of **Table 3**  Statistical power calculations to detect gene × physical activity interactions on IGR or type 2 diabetes riskCDKN2A/BHNF1BPPARGSLC30A8WFS1TCF7L2ADAMTS9CDKAL1CAMK1DNOTCH2KCNJ11THADAIGFBP2JAZF1HHEXMTNR1BTSPAN8
Genes (14): ADAMTS9, CAMK1D, CDKAL1, HHEX, HNF1B, IGFBP2, KCNJ11, MTNR1B, NOTCH2, PPARG, SLC30A8, TCF7L2, TSPAN8, WFS1

Column: zdb1411.nxml--Nearest_gene
Genes (16): ADAMTS9, CAMK1D, CDKAL1, HHEX, HNF1B, IGFBP2, JAZF1, KCNJ11, MTNR1B, NOTCH2, PPARG, SLC30A8, TCF7L2, THADA, TSPAN8, WFS1
